Source: Rummagene, which extracts columns of genes from supplementary tables. Genes are given as human symbols even where the study used another organism, and not in the table's order.

Genes (116): ABCB1, ADRB2, AKR1B1, AKT1, ALOX5, APP, AR, BCL2, BCL2L1, BIRC5, CA2, CASP3, CASP8, CASP9, CAV1, CCL2, CCND1, CD40LG, CDK1, CDK2, CDK4, CDKN1A, CHUK, CLDN4, COL1A1, COL3A1, CTSD, CXCL10, CXCL11, CXCL2, CXCL8, CYP1A1, DPEP1, DPP4, EGF, EGFR, ERBB2, ESR1, ESR2, F3, F7, FOS, GABRA1, GJA1, GRIA2, GSK3B, GSTP1, HIF1A, HMOX1, HSPA5, HSPB1, ICAM1, IFNG, IGF2, IGFBP3, IKBKB, IL1A, IL1B, IL2RA, IL4, IL6R, JUN, KCNH2, KDR, MAOA, MAPK1, MAPK14, MAPK8, MCL1, MDM2, MET, MMP1, MMP2, MMP3, MMP9, MPO, MYC, NCF1, NFE2L2, NFKBIA, NOS3, NQO1, ODC1, OLR1, PARP1, PGR, PLAT, PLAU, PON1, PPARG, PRKCB, PTGER3, PTGES, PTGS1, PTGS2, RAF1, RB1, RELA, RUNX1T1, RUNX2, SCN5A, SELE, SERPINE1, SLPI, SOD1, SOD2, SPP1, STAT1, THBD, TNFAIP6, TP53, TYR, VCAM1, VEGFA, VEGFC, XIAP
Column: Table3.xlsx-Table-S3_The_result_of_117_targ-NOS2
Caption: Click here for additional data file

Genes (11): AKT1, CCND1, ESR1, FOS, JUN, MAPK1, MAPK14, MAPK8, MYC, RELA, TP53
Column: fphys-13-1034014.nxml--name
Caption: ESR1, FOS, and JUN, with 11 nodes and 45 edges, scored as shown in **Table 2**  Hub genes of degree value in the PPI networkRELAMYCMAPK8FOSTP53JUNMAPK14CCND1ESR1MAPK1AKT1

Genes (1759): A2ML1, AAAS, ABCA1, ABCA3, ABCA4, ABCB1, ABCC1, ABCC6, ABCC8, ABCC9, ABCG5, ABCG8, ABHD11, ABL1, ACE, ACOT11, ACP5, ACP6, ACSL4, ACSM3, ACSS2, ACTA1, ACTA2, ACTB, ACTC1, ACTL6A, ACVR1, ACVRL1, ADA, ADA2, ADAM10, ADAM12, ADAM17, ADAM8, ADAMTS1, ADAMTS13, ADAMTS4, ADAMTSL1, ADAR, ADARB2, ADCY1, ADCY10, ADCY5, ADCYAP1, ADD1, ADGRG1, ADGRG6, ADIPOQ, ADM, ADORA1, ADORA2A, ADRB2, AEBP1, AFF2, AFF4, AGA, AGER, AGL, AGT, AGTR1, AGTR2, AHCY, AHDC1, AHSG, AHSP, AIF1, AIFM1, AIM2, AKR1A1, AKR1B1, AKT1, AKT2, AKT3, ALB, ALDH18A1, ALDH1A2, ALDH2, ALDH9A1, ALG8, ALK, ALMS1, ALOX5, ALOX5AP, ALPI, ALPL, ALPP, AMBP, AMH, AMMECR1, AMT, ANGPT1, ANGPT2, ANGPTL2, ANKAR, ANKH, ANKRD44, ANKS6, ANOS1, ANXA2, ANXA5, AOC1, AOC3, AP1S1, APC, APC2, APEX1, APLN, APOA1, APOA2, APOB, APOBEC3G, APOC2, APOC3, APOD, APOE, APOH, APOM, APP, APPL1, AQP1, AQP2, AQP3, AR, ARF1, ARF4, ARFGEF2, ARHGAP31, ARHGAP32, ARID1B, ARL13B, ARX, ASAH2, ASH1L, ATAD3A, ATM, ATP6AP2, ATP6V0A2, ATP6V1B2, ATP6V1E1, ATP7A, ATP7B, ATRX, AVP, AVPR2, AXL, AZIN1, B2M, B3GALT6, B3GAT3, B4GALT7, BAK1, BANF1, BAZ1B, BBS1, BBS4, BCHE, BCL11B, BCL2, BCL2L1, BCL2L11, BCL6, BCL7B, BCR, BDNF, BECN1, BGLAP, BGN, BHMT, BHMT2, BICC1, BIRC2, BIRC3, BIRC5, BLK, BLOC1S1, BLVRA, BMP1, BMP10, BMP15, BMP2, BMP4, BMP6, BMP7, BMPR1A, BMPR2, BPI, BPNT2, BRAF, BRCA1, BRCA2, BRD2, BRD3, BRD4, BRF1, BSG, BST2, BTK, BUB1, BUD23, C19orf33, C19orf38, C1R, C1S, C2orf66, C3, CA1, CA2, CACNA1C, CACNA1D, CACNB1, CAGE1, CALB2, CALCA, CALCR, CALR, CAMP, CAMTA1, CANT1, CARD8, CARTPT, CASP1, CASP3, CASP4, CASP8, CASP9, CASZ1, CAT, CAV1, CAV3, CBS, CC2D2A, CCDC159, CCL1, CCL11, CCL2, CCL20, CCL22, CCL26, CCL3, CCL4, CCL5, CCN2, CCND1, CCND2, CCND3, CCR2, CCR3, CCR5, CCR6, CCT3, CD14, CD163, CD164, CD19, CD1D, CD22, CD247, CD27, CD274, CD28, CD2AP, CD33, CD34, CD36, CD38, CD4, CD40, CD40LG, CD44, CD5, CD59, CD68, CD69, CD79A, CD80, CD86, CD8A, CDC73, CDH1, CDH11, CDH2, CDH5, CDIPT, CDK1, CDK2, CDK4, CDK5, CDK5RAP2, CDK6, CDKN1A, CDKN1B, CDKN1C, CDKN2A, CDKN2B, CDKN3, CEACAM3, CEACAM5, CEBPA, CELA2A, CELSR2, CENPC, CEP290, CEP57, CEP83, CETP, CFAP47, CFAP74, CFC1, CFH, CFI, CFL1, CFLAR, CFTR, CGA, CGB3, CHD1, CHD3, CHD4, CHD5, CHD7, CHD8, CHI3L1, CHIT1, CHRNA1, CHRNB1, CHRND, CHRNG, CHST14, CHST3, CHUK, CIDEA, CIRBP, CLCN1, CLDN3, CLDN4, CLIP2, CLU, CMA1, CMIP, CMKLR1, CNMD, CNN1, CNR1, CNTN1, CNTN3, CNTN5, CNTNAP2, COBL, COG1, COG2, COG4, COL11A1, COL11A2, COL14A1, COL18A1, COL1A1, COL1A2, COL2A1, COL3A1, COL4A1, COL4A2, COL4A3, COL4A4, COL4A5, COL4A6, COL5A1, COL5A2, COL6A1, COL7A1, COMP, CORIN, COX5A, CP, CPB2, CPVL, CPZ, CRBN, CREB1, CREB3L1, CRELD1, CRHR1, CRHR2, CRKL, CRP, CRTAP, CRYAA, CRYM, CS, CSF1, CSF2, CSF3, CST3, CSTA, CTAG1A, CTAG1B, CTAGE1, CTLA4, CTNNB1, CTNNBIP1, CTSA, CTSB, CTSD, CTSE, CTSG, CTSH, CTSK, CTSL, CTSS, CTTN, CTU2, CUX1, CX3CL1, CX3CR1, CXCL1, CXCL10, CXCL11, CXCL12, CXCL16, CXCL2, CXCL5, CXCL8, CXCL9, CXCR2, CXCR3, CXCR4, CXCR5, CXCR6, CYB5A, CYBA, CYBB, CYCS, CYGB, CYLD, CYP11B1, CYP11B2, CYP17A1, CYP19A1, CYP1A1, CYP21A2, CYP27A1, CYP27B1, CYP2C19, CYP2C9, CYSLTR1, DAB2IP, DBH, DCDC2, DCHS1, DCN, DCX, DDB1, DDIT3, DDR1, DDX21, DDX41, DES, DGCR6L, DHFR, DIABLO, DICER1, DIO2, DIS3, DKC1, DKK1, DLG4, DLGAP3, DLK1, DLL1, DLL3, DLL4, DMD, DNAAF4, DNAH8, DNAJB11, DNAJC30, DNASE1L1, DNASE1L3, DNM1L, DNM2, DNMT1, DNMT3A, DNMT3B, DNMT3L, DOCK6, DOK7, DPEP1, DPP4, DSCAM, DSE, DSG2, DSP, DSPP, DUT, DVL1, DYNC1H1, DYNC2H1, DYRK1B, EBP, ECE1, ECEL1, EDA2R, EDN1, EDN2, EDN3, EDNRA, EDNRB, EEF1A2, EFEMP1, EFEMP2, EFNB2, EFTUD2, EGF, EGFR, EGR1, EHMT1, EIF2AK3, EIF4E, EIF4EBP1, EIF4H, ELANE, ELAVL1, ELN, EML1, EMX2, ENG, ENO1, ENO2, ENOSF1, ENOX2, ENPP1, ENTPD1, EP300, EPHX2, EPO, EPOR, ERBB2, ERCC5, ERCC6, ERG, ERN1, ESR1, ESR2, ETS1, ETV7, EXO1, EZH2, F10, F12, F13A1, F2, F2R, F3, F5, F7, F8, F9, FABP1, FABP12, FABP2, FAH, FAN1, FAS, FASLG, FAT4, FBLN1, FBLN2, FBLN5, FBN2, FBN3, FCGR1A, FCGR2A, FCGR2B, FCGR3A, FCGR3B, FCN3, FERMT1, FGA, FGF1, FGF14, FGF2, FGF23, FGF7, FGFR1, FGFR2, FGFR3, FGFR4, FGGY, FHIT, FHL1, FKBP10, FKBP14, FKBP6, FKTN, FLCN, FLNA, FLNB, FLNC, FLT1, FLT3, FLVCR2, FMO4, FMO5, FMR1, FN1, FOLH1, FOS, FOSB, FOXE1, FOXE3, FOXF1, FOXG1, FOXM1, FOXO1, FOXO3, FOXP3, FPGS, FST, FTL, FURIN, FXN, FZD4, FZD9, GAA, GABBR1, GABRA1, GABRD, GALNS, GALNT17, GALR1, GANAB, GAPDH, GATA3, GATA4, GATA5, GATA6, GATAD2B, GBA1, GBP1, GBX2, GCA, GCG, GDF2, GDF7, GDNF, GFAP, GFI1B, GGCT, GGCX, GGT1, GGTLC3, GH1, GHR, GHRH, GJA1, GJB2, GJC2, GLA, GLB1, GLI1, GLI3, GLS, GLYAT, GNA11, GNA15, GNAI3, GNAS, GNB1, GNB3, GNG2, GNRH1, GNRHR, GORAB, GP1BA, GP6, GPBAR1, GPC3, GPCPD1, GPER1, GPHRA, GPHRB, GPR101, GPT, GPT2, GPX1, GRAP2, GRB2, GREM1, GRIA1, GRIA2, GRIN2B, GRM1, GRM5, GRP, GSDME, GSK3B, GSN, GSR, GSTP1, GSTZ1, GTF2I, GTF2IRD1, GTF2IRD2, GTF2IRD2B, GUCY2C, GYS1, GZMA, GZMB, GZMM, H2AC18, H3-3A, H3-3B, H3-7, HAMP, HAND2, HAPLN1, HAX1, HBA1, HBA2, HBB, HBEGF, HBG2, HCRT, HDAC1, HDAC3, HDAC6, HDAC9, HES4, HES7, HESX1, HEY2, HGD, HGF, HIF1A, HIP1, HIRA, HLA-A, HLA-B, HLA-C, HLA-DPB1, HLA-DQA1, HLA-DQB1, HLA-DRB1, HLA-DRB3, HLA-DRB4, HLA-DRB5, HLA-G, HMGA2, HMGB1, HMGCR, HMOX1, HMOX2, HNF1B, HNMT, HNRNPK, HOMER1, HOXA4, HP, HPD, HPGD, HPN, HPRT1, HPSE, HPX, HRAS, HS6ST1, HSP90AA1, HSPA4, HSPA5, HSPA8, HSPB1, HSPB2, HSPD1, HSPG2, HTR2A, IBSP, ICAM1, ICMT, ICOSLG, ID1, ID2, ID3, ID4, IDH1, IDH2, IDUA, IFI16, IFI27, IFIH1, IFIT1, IFNA1, IFNA2, IFNAR1, IFNAR2, IFNB1, IFNG, IFNGR1, IFT20, IFT88, IGF1, IGF1R, IGF2, IGF2R, IGFBP1, IGFBP3, IGFBP7, IGLL5, IKBKB, IKBKG, IKZF1, IKZF3, IL10, IL11, IL12A, IL12B, IL12RB1, IL13, IL15, IL17A, IL18, IL1A, IL1B, IL1R2, IL1RAPL2, IL1RN, IL2, IL22, IL23A, IL2RA, IL2RB, IL3, IL33R, IL4, IL5, IL6, IL6R, IL6ST, IL7, IL9R, ILF3, ILK, INO80, INPP5E, INS, INSR, INTS5, INTS6, INVS, IQCB1, IRF3, IRF4, IRF5, IRF6, IRF7, IRF9, ISG15, ISL1, ITGA1, ITGA2B, ITGA4, ITGA5, ITGAM, ITGB1, ITGB2, ITGB3, IVL, JAG1, JAK1, JAK2, JAK3, JUN, KANK2, KANSL1, KANSL2, KANSL3, KAT5, KCNA2, KCNAB2, KCNE5, KCNH1, KCNH2, KCNJ15, KCNJ2, KCNJ8, KCNMA1, KCNN4, KCNQ1, KCTD12, KDM1A, KDM4C, KDM6A, KDR, KIAA0319L, KIF3A, KIFBP, KISS1, KISS1R, KIT, KL, KLF15, KLF2, KLF4, KLF5, KLHL40, KLHL41, KLK1, KLK3, KLKB1, KLLN, KLRC1, KLRK1, KMO, KMT2B, KMT2D, KNG1, KRAS, KRT1, KRT10, KRT18, KRT19, KRT20, KRT7, LAMA1, LAMA2, LAMA5, LAMB1, LAMB2, LAMP2, LAT2, LAX1, LBR, LCAT, LCN2, LCOR, LDAH, LDLR, LDLRAP1, LEF1, LEP, LGALS1, LGALS3, LIG3, LIG4, LIMK1, LIMK2, LIPC, LMNA, LMOD3, LMX1A, LOC102723407, LOC102724197, LOX, LOXL1, LOXL2, LPA, LPL, LRP1, LRP5, LTA, LTB4R, LTBP1, LTBP2, LTBP3, LTBP4, LTC4S, LTF, LYPD1, LYZ, LZTR1, M6PR, MADD, MAF, MAGEA3, MAGI2, MAGOHB, MAOA, MAP2K1, MAP2K2, MAP2K5, MAP2K7, MAP3K14, MAPK1, MAPK14, MAPK3, MAPK8, MAPT, MAT2A, MATN1, MAVS, MAX, MB, MBD5, MBD6, MBL2, MBP, MBTPS2, MCAM, MCL1, MCPH1, MCUB, MDK, MDM2, MECP2, MED12, MEFV, MEN1, MEPE, MESP2, MET, METTL27, MFAP4, MFAP5, MFGE8, MFN2, MGAM, MGLL, MGP, MIA2, MICA, MIF, MKS1, MLC1, MLST8, MLX, MLXIPL, MME, MMP1, MMP10, MMP12, MMP13, MMP14, MMP19, MMP2, MMP3, MMP7, MMP8, MMP9, MNDA, MNT, MNX1, MOCS1, MPO, MPZL1, MRAP, MRAS, MRC2, MRPS22, MSH2, MSH6, MSX1, MSX2, MT-ATP6, MTF1, MTHFD1, MTHFR, MTHFS, MTOR, MTR, MTRR, MTUS1, MTUS2, MUC1, MUC16, MUTYH, MVK, MX1, MXD1, MXD4, MYBPC3, MYBPH, MYC, MYD88, MYH10, MYH11, MYH3, MYH6, MYH7, MYH8, MYH9, MYLK, MYO18B, MYOCD, MYOM2, MYPN, NAB2, NABP2, NAGLU, NAMPT, NANOG, NAPA, NBPF9, NCAM1, NCF1, NCF2, NCR3, NDE1, NDEL1, NDUFA9, NEB, NEDD4, NEK1, NEK8, NEK9, NELFA, NES, NETO1, NEUROG1, NF1, NF2, NFATC1, NFATC4, NFE2L2, NFIX, NFKB1, NFKB2, NFKBIA, NID1, NIF3L1, NKAP, NKX2-5, NLGN1, NLGN2, NLGN3, NLGN4X, NLRC4, NLRP1, NLRP12, NLRP3, NLRP7, NNMT, NOD1, NOD2, NOP2, NOS1, NOS2, NOS3, NOTCH1, NOTCH2, NOTCH3, NOTCH4, NOX1, NOX4, NPHP1, NPHP3, NPHP4, NPHS2, NPPA, NPPB, NPPC, NPY, NQO1, NR0B1, NR1H3, NR1H4, NRAS, NRP1, NRXN1, NRXN2, NRXN3, NSD1, NSD2, NSD3, NSDHL, NSMCE2, NSUN3, NSUN5, NSUN6, NSUN7, NT5C2, NT5E, NTF3, NTN1, NTS, NUP98, NXN, NXPH4, OCA2, ODAD3, ODC1, OFD1, OLR1, OPA1, OPRD1, OPTN, OSM, OTX2, OXT, P2RY12, P3H1, P3H2, P4HB, PACS1, PAEP, PAFAH1B1, PAH, PAM, PANX1, PAPPA, PARP1, PAX2, PAX3, PAX5, PAX6, PCIF1, PCSK2, PCSK9, PCYT1A, PDE11A, PDE4A, PDE4D, PDE6B, PDE8B, PDGFA, PDGFB, PDGFD, PDGFRB, PDLIM1, PECAM1, PEPD, PES1, PEX10, PEX11B, PF4, PGAP1, PGAP2, PGAP3, PGR, PHEX, PHF10, PHF13, PHF8, PIEZO2, PIGA, PIGG, PIGL, PIGM, PIGN, PIGO, PIGT, PIGV, PIGW, PIK3C2A, PIK3CA, PIK3CB, PIK3CD, PIK3CG, PIK3R1, PIK3R2, PITX2, PKD1, PKD1L1, PKD2, PKD2L1, PKHD1, PLA2G10, PLA2G2A, PLA2G7, PLAT, PLAU, PLAUR, PLCB1, PLCB4, PLEK, PLG, PLOD1, PLOD2, PMAIP1, PMM2, POM121C, POMC, POMGNT1, POMT1, POMT2, PON1, PON2, POSTN, POU4F3, PPARG, PPARGC1A, PPBP, PPFIA2, PPIA, PPIB, PPIG, PPP3CA, PRDM1, PRDM10, PRDM16, PRDM2, PRDX1, PRDX2, PRDX6, PRF1, PRKAA2, PRKAG2, PRKAR1A, PRKCB, PRKCD, PRKCSH, PRKCZ, PRKD1, PRKG1, PRL, PROC, PROCR, PRODH, PROK2, PROKR2, PROS1, PROX2, PRPF38B, PRR11, PRTN3, PSAP, PSEN1, PSMC4, PSRC1, PSTPIP1, PTBP3, PTCH1, PTEN, PTER, PTGER1, PTGER2, PTGER3, PTGER4, PTGES, PTGS1, PTGS2, PTH, PTH1R, PTHLH, PTK2, PTK6, PTPA, PTPN1, PTPN11, PTPN22, PTPN5, PTPRC, PTX3, PUF60, PVALB, PXDN, PYCR1, QTRT1, RAC1, RAD21, RAD51, RAF1, RAI1, RAPGEF3, RAPGEF4, RAPSN, RARRES2, RASA2, RB1, RBBP8, RBFOX1, RBFOX3, RBP4, RBPJ, RCC1L, REL, RELA, RELB, RELN, REN, RERE, REST, RET, RETN, RETNLB, RFC2, RGS1, RHEB, RHO, RHOA, RHOD, RIGI, RIN2, RIPK2, RIPK3, RIPOR2, RIPPLY2, RIT1, RNASEH2A, RNASEH2B, RNASEH2C, RNASEL, RNASET2, RNF213, RO60, ROBO4, RP1, RP9, RPGRIP1L, RPL5, RPLP0, RPS3A, RPS6, RPS6KB1, RPSA, RPTOR, RRAS, RSAD2, RTEL1, RUNX1, RUNX1T1, RUNX2, RXRB, RYR1, RYR2, S100A12, S100A8, S100A9, S100B, S1PR1, S1PR2, S1PR3, SAA1, SALL1, SALL3, SALL4, SAMHD1, SCLY, SCN5A, SCT, SDC1, SDC2, SDHB, SEC62, SELE, SELENOP, SELL, SELP, SEMA3A, SEMA3C, SEMA3D, SEMA3E, SERBP1, SERPINA1, SERPINA12, SERPINA3, SERPINA4, SERPINA5, SERPINA7, SERPINB1, SERPINB4, SERPINC1, SERPINE1, SERPINF1, SERPINF2, SERPINH1, SETD2, SETD5, SETX, SGK1, SH2B3, SHANK1, SHANK2, SHBG, SHH, SHMT1, SHOC2, SHOX, SI, SIM1, SIRT1, SKI, SKIC2, SLC11A1, SLC12A1, SLC13A1, SLC13A2, SLC13A3, SLC13A4, SLC13A5, SLC17A5, SLC19A1, SLC20A1, SLC22A12, SLC25A24, SLC25A6, SLC26A2, SLC26A4, SLC2A10, SLC2A9, SLC30A8, SLC34A1, SLC34A3, SLC35D1, SLC4A2, SLC6A4, SLC8A1, SLPI, SMAD2, SMAD3, SMAD4, SMAD6, SMARCA1, SMARCA2, SMARCA4, SMARCA5, SMARCC1, SMO, SMTN, SMYD2, SNAI1, SNAI2, SOCS3, SOD1, SOD2, SORT1, SOS1, SOS2, SOST, SOX10, SOX11, SOX2, SOX9, SP1, SPARC, SPARCL1, SPC24, SPDYE1, SPDYE10, SPDYE12, SPDYE13, SPDYE14, SPDYE15, SPDYE8, SPDYE9, SPG7, SPI1, SPON1, SPP1, SPRY1, SPTA1, SRC, SRCAP, SRD5A3, SRFBP1, SRGAP2C, SRY, SST, STAG3, STAT1, STAT2, STAT3, STAT5A, STAT5B, STAT6, STH, STK11, STRIP1, STS, STT3B, STUB1, STX1A, SUGCT, SULT1A3, SYK, SYNE1, TAC3, TACR3, TAGLN, TAOK3, TAP2, TAT, TBC1D24, TBK1, TBL2, TBX1, TBX2, TBX20, TBX4, TBX5, TBX6, TBXA2R, TBXAS1, TBXT, TCF4, TCN2, TDRD10, TEF, TEK, TERF2, TF, TFAP2A, TFAP2B, TFEB, TG, TGDS, TGFA, TGFB1, TGFB2, TGFB3, TGFBI, TGFBR1, TGFBR2, TGFBR3, TGIF1, TGM2, TH, THBD, THBS1, THBS2, THSD1, THSD4, THY1, TICAM1, TIE1, TIMP1, TIMP2, TIMP3, TIMP4, TLN1, TLR1, TLR10, TLR2, TLR3, TLR4, TLR5, TLR6, TLR7, TLR8, TLR9, TMEM132B, TMEM270, TMEM38B, TMEM67, TMPO, TNC, TNF, TNFAIP6, TNFRSF10A, TNFRSF10B, TNFRSF11A, TNFRSF11B, TNFRSF13B, TNFRSF13C, TNFRSF17, TNFRSF1A, TNFRSF1B, TNFRSF8, TNFRSF9, TNFSF10, TNFSF11, TNFSF12, TNFSF13B, TNNI2, TNNI3, TNNT2, TNNT3, TNS1, TNXB, TP53, TP63, TPM2, TPM3, TPO, TPSAB1, TPTE2, TRAF3, TRAF6, TREM1, TREX1, TRIM25, TRIM50, TRIM73, TRIM74, TRO, TRPC3, TRPV1, TRPV4, TSC1, TSC2, TSHZ1, TSKU, TSPY1, TSPYL2, TTC28, TTN, TTR, TUBA1A, TUBA8, TUBB2B, TUBB4A, TUBG1, TUG1, TULP4, TWIST1, TWIST2, TXN, TYK2, TYMS, TYR, U2AF1, UBE2L3, UBE3A, UBE4B, UCN2, UGCG, UMOD, UNC93B1, USF3, USP18, USP7, USP9X, UTS2, UTS2R, VAMP1, VCAM1, VCAN, VCL, VEGFA, VEGFC, VHL, VIM, VIP, VIT, VKORC1, VLDLR, VPS37D, VSX1, VTN, VWF, WDR19, WDR62, WNT1, WNT7A, WRN, WWOX, XBP1, XDH, XIAP, XPO1, XYLT1, XYLT2, YAP1, YWHAB, YWHAE, YWHAQ, YWHAZ, YY1, YY1AP1, ZBED1, ZFAND2B, ZIC3, ZMPSTE24, ZNF236, ZNF335, ZNF441, ZNF469, ZNF491, ZNF516, ZNF627, ZNF823, ZNF844
Column: Table2.xlsx-Table-S2_The_result_of_2010_dis-FBN1
Caption: Click here for additional data file

Genes (117): ABCB1, ADRB2, AKR1B1, AKT1, ALOX5, APP, AR, BCL2, BCL2L1, BIRC5, CA2, CASP3, CASP8, CASP9, CAV1, CCL2, CCND1, CD40LG, CDK1, CDK2, CDK4, CDKN1A, CHUK, CLDN4, COL1A1, COL3A1, CTSD, CXCL10, CXCL11, CXCL2, CXCL8, CYP1A1, DPEP1, DPP4, EGF, EGFR, ERBB2, ESR1, ESR2, F3, F7, FOS, GABRA1, GJA1, GRIA2, GSK3B, GSTP1, HIF1A, HMOX1, HSPA5, HSPB1, ICAM1, IFNG, IGF2, IGFBP3, IKBKB, IL1A, IL1B, IL2RA, IL4, IL6R, JUN, KCNH2, KDR, MAOA, MAPK1, MAPK14, MAPK8, MCL1, MDM2, MET, MMP1, MMP2, MMP3, MMP9, MPO, MYC, NCF1, NFE2L2, NFKBIA, NOS2, NOS3, NQO1, ODC1, OLR1, PARP1, PGR, PLAT, PLAU, PON1, PPARG, PRKCB, PTGER3, PTGES, PTGS1, PTGS2, RAF1, RB1, RELA, RUNX1T1, RUNX2, SCN5A, SELE, SERPINE1, SLPI, SOD1, SOD2, SPP1, STAT1, THBD, TNFAIP6, TP53, TYR, VCAM1, VEGFA, VEGFC, XIAP
Column: Table6.xlsx-Table-S6_The_result_of_Artemisi-Node2
Caption: Click here for additional data file

Paper: PMC9634740
